Paper: PMC11021042
Source: Rummagene, which extracts columns of genes from supplementary tables. Genes are given as human symbols even where the study used another organism, and not in the table's order.

Column: 1415-4757-GMB-47-02-e20230030.nxml-Table_1_--Gene; 1415-4757-GMB-47-02-e20230030.nxml-Table_2_--Gene
Genes (6): SLC30A8 PLCE1 ADH1C SH2B1 PPARG ZC3HC1

Column: 1415-4757-GMB-47-02-e20230030-s1.pdf-0-Gene; 1415-4757-GMB-47-02-e20230030-s1.pdf-0-Gene_1
Genes (10): CD6 IL23R CFB PLCE1 C2 BANK1 KCNE4 TUBD1 COL11A1 WDFY4

Column: 1415-4757-GMB-47-02-e20230030-s1.pdf-0-rs_dbSNP
Genes (17): MPV17L2 PLCE1 RTKN2 GIPR TYK2 MMP17 PPARG SH2B1 SLC30A8 TNFSF13 IL7R IL17REL ZC3HC1 ANKLE1 LOXL1 KLRC4 LRRC34

Column: 1415-4757-GMB-47-02-e20230030-s1.pdf-51-Gene
Genes (17): TYK2 ACKR1 MLPH PCSK9 WFS1 THADA NFKBIE SCN11A IL13 LPL ANKLE1 SCN9A ADH1C DYNC2LI1 LPA ALDH2 ADH1B

Column: 1415-4757-GMB-47-02-e20230030-s1.pdf-52-Gene
Genes (7): CX3CR1 APOC3 CCR2 APP C2 CXCL12 CASP8

Column: 1415-4757-GMB-47-02-e20230030-s1.pdf-53-Gene
Genes (11): GABBR2 PKHD1 HBB IGF1R PRNP ODC1 FCGR2B IL4R MT-ND3 MC4R KCNIP1

Column: 1415-4757-GMB-47-02-e20230030-s1.pdf-54-Gene
Genes (10): SLC4A1 SLC30A8 TOR1A SSTR5 TOP2A TLR3 NOD2 TLR1 TIRAP TLR5

Column: 1415-4757-GMB-47-02-e20230030-s1.pdf-55-Gene
Genes (13): IGF1R IL10 PRSS1 GYPC COL1A1 IRF5 NQO1 IL2RA UMOD SLC45A2 CFH EGFR PCSK9

Column: 1415-4757-GMB-47-02-e20230030-s1.pdf-56-Gene
Genes (16): HBB UGT1A1 TG MC4R SOD1 FGG TLR1 LDLR TAB2 NOS3 CTLA4 FCGR2A LAMA3 SCN8A CLEC1A IRS2
